Paper: PMC10178351
Gene lists read by software from the paper's tables and supplementary files (Rummagene). Names were converted to human gene symbols, whatever the organism studied; row order is not kept.

Column: ijms-24-07727.nxml--q-Val
Genes (22): STAB2, PTTG1, CLOCK, UBE4B, CHRNA1, ENTPD7, KHSRP, CDH7, DHRS9, EIF4G1, GNPAT, BTG4, TDRD12, MUC1, UTS2R, PPP1R1A, EXOC7, MCAM, GLMN, OTUD7A, CGA, TRAF3IP2
